Gene lists read by software from the paper's tables and supplementary files (Rummagene). Names were converted to human gene symbols, whatever the organism studied; row order is not kept.

Genes (15): ADAP2 CCL8 CLEC4A DDX60 FERMT3 GBP2 GBP4 IFITM1 LCP2 LIMD2 MX1 NR1H3 PLAAT4 SEMA4D VAMP8
Column: CTM2-15-e70183-s001.docx-5-Genes

Paper: PMC11707425
